Paper: PMC2813875 (part 2 of 2)
Gene lists read by software from the paper's tables and supplementary files (Rummagene). Names were converted to human gene symbols, whatever the organism studied; row order is not kept.

Column: pone.0008990.s004.xls-Genes_Down_Blood-Gene_Name
Genes (1924): AAAS, AADAC, AADAT, AARS1, AARSD1, AASDHPPT, AASS, ABAT, ABCD3, ABCF1, ABCF2, ABCF3, ABCG2, ABHD10, ABI2, ABL1, ABLIM1, ABO, ABRAXAS1, ACAA2, ACACA, ACAD11, ACADM, ACADS, ACADVL, ACBD3, ACBD5, ACER2, ACKR1, ACKR3, ACOT13, ACOT2, ACOX2, ACP2, ACRV1, ACSL3, ACSM3, ACSS2, ACY1, ADAM22, ADCY6, ADGRA3, ADGRG6, ADHFE1, ADI1, ADO, ADRB1, ADSL, AEBP1, AFDN, AFF4, AFG3L2, AFMID, AGL, AGR2, AHCY, AHI1, AIDA, AIF1L, AIFM1, AIG1, AIMP1, AIMP2, AK3, AKAP9, AKR1C3, AKR1C4, AKR1D1, AKR7A3, ALAD, ALAS1, ALCAM, ALDH18A1, ALDH1A1, ALDH4A1, ALDH7A1, ALDH8A1, ALG14, ALG8, ALG9, ALMS1, AMFR, AMOT, AMPD1, AMY1A, ANAPC1, ANGPT2, ANGPTL3, ANKMY2, ANKRD26, ANKRD28, ANKRD46, ANKRD50, ANOS1, ANXA10, AP3D1, APIP, APLF, APOA1, APOC1, APOC3, APOF, APOL4, APOM, APOO, APOOL, APP, APPBP2, APPL1, AREG, ARF4, ARFGEF2, ARG2, ARHGAP10, ARHGAP18, ARHGAP20, ARHGAP21, ARHGAP23, ARHGAP31, ARHGAP32, ARHGAP35, ARHGAP5, ARHGEF10, ARL13B, ARL6IP1, ARMC1, ARMCX1, ARMCX2, ARMCX3, ARRDC4, ARSD, ARV1, ASB12, ASB15, ASB8, ASCC1, ASNSD1, ATAD1, ATE1, ATF1, ATG14, ATG4A, ATL1, ATL2, ATMIN, ATP13A3, ATP1B1, ATP1B3, ATP2A1, ATP2A2, ATP5F1A, ATP5F1C, ATP5F1D, ATP5MC1, ATP5MC3, ATP5ME, ATP5MF, ATP5MJ, ATP5MK, ATP5PB, ATP5PF, ATP5PO, ATP6V0A1, ATP6V1D, ATP6V1E1, ATP6V1E2, ATP6V1F, ATP6V1G1, ATP9A, ATRN, AVPI1, AZI2, B3GALNT1, B3GLCT, BAAT, BACE1, BAG2, BANF1, BANF2, BAZ2A, BBS1, BBS4, BBS5, BCAP29, BCAS2, BCAT1, BCCIP, BCKDHA, BCKDHB, BCL7B, BCS1L, BDH2, BEND7, BEX1, BEX2, BEX3, BEX4, BEX5, BHLHE40, BIVM, BKGD, BLTP3A, BLZF1, BMI1, BMPR1B, BOD1L2, BORCS7, BPHL, BPNT2, BRD7, BRDT, BRIX1, BRMS1L, BSCL2, BTBD1, BTBD3, BTBD8, BTF3L4, BZW2, C11orf65, C11orf71, C17orf75, C19orf47, C1QBP, C1QTNF3, C1orf21, C1orf56, C20orf141, C2orf42, C3orf52, C4orf17, C5, C5orf24, C9orf152, C9orf43, C9orf57, CA3, CA8, CACHD1, CACNA2D2, CACNB1, CACNB2, CACNG1, CACYBP, CALCRL, CALR, CALU, CAMSAP1, CAND1, CAND2, CANX, CAPZA2, CARMIL1, CASQ1, CAVIN1, CBLN1, CBR1, CBX5, CCDC25, CCDC47, CCDC59, CCDC6, CCDC7, CCIN, CCNB1IP1, CCT2, CCT3, CCT6A, CCT6B, CCT7, CD109, CD2AP, CD34, CD59, CD63, CD81, CD9, CD99L2, CDC42BPA, CDC42EP4, CDC5L, CDH16, CDH2, CDK16, CDK2AP1, CDKN3, CEBPG, CEL, CENPV, CEP126, CEP20, CEP41, CEP43, CEP57, CEP70, CEP83, CERCAM, CERKL, CERS6, CES2, CETN2, CFAP20, CFAP263, CFAP36, CFAP68, CFAP97, CFH, CFHR3, CFI, CFTR, CHCHD3, CHCHD4, CHD9, CHIC1, CHKA, CHMP5, CHODL, CHRDL1, CHRNB1, CIAO2A, CIAPIN1, CIB2, CIBAR1, CILK1, CIMAP3, CITED1, CKAP5, CLDN10, CLDN2, CLDN7, CLEC6A, CLGN, CLIP3, CLIP4, CLSTN1, CLSTN3, CLTB, CLTRN, CMAS, CMBL, CMC2, CMSS1, CNIH1, CNKSR3, CNN3, CNOT12, CNP, CNRIP1, COA6, COA7, COBLL1, COG4, COG6, COIL, COMMD2, COMMD7, COPA, COPB2, COPG1, COPS2, COPS3, COPS4, COPS6, COPS7A, COPS8, COPZ1, COQ10A, COQ5, COQ7, COQ8A, CORO6, COX10, COX16, COX4I1, COX5A, COX5B, COX6A1, COX6B1, COX6C, COX7A2, COX7A2L, COX7B, COX7C, COXFA4, CP, CPB1, CPB2, CPN1, CPNE3, CPT2, CRCP, CRHBP, CRIPTO, CRYM, CRYZ, CSE1L, CSNK2A1, CSRP1, CSTPP1, CTDSPL, CTH, CTNNA1, CTSF, CTSK, CTTNBP2NL, CUL5, CWC15, CXADR, CYB5D1, CYB5D2, CYB5R3, CYBRD1, CYC1, CYFIP1, CYP1A1, CYP2A6, CYP2C18, CYP2C8, CYP39A1, CYP51A1, CYP7B1, CYYR1, DAAM1, DARS1, DARS2, DAW1, DBNDD2, DBT, DCAF1, DCAF4L2, DCAKD, DCLRE1A, DCTN2, DCTN4, DCTN6, DCTPP1, DCUN1D1, DCUN1D3, DCUN1D4, DDB1, DDIT4, DDN, DDX1, DDX20, DDX21, DDX24, DDX3Y, DDX42, DECR2, DEFB105A, DEFB121, DEFB126, DEPTOR, DERL2, DESI1, DHCR7, DHODH, DHRS4, DHX29, DHX32, DHX9, DIAPH2, DIRAS2, DIXDC1, DLAT, DLC1, DLD, DLG4, DLST, DMAC1, DMC1, DMGDH, DNAH14, DNAI1, DNAI4, DNAI7, DNAJA2, DNAJA3, DNAJB4, DNAJB9, DNAJC11, DNAJC12, DNAJC15, DNAJC19, DNAJC21, DNAJC27, DNAJC28, DNAJC8, DNAL4, DNALI1, DNM1, DNM1L, DNPEP, DNTTIP2, DOCK1, DOCK7, DOP1A, DORIP1, DPAGT1, DPH3, DPH5, DPM1, DPY19L1, DPY19L2, DPY19L4, DPYSL2, DPYSL3, DRG1, DSG2, DSTN, DUSP3, DYNC1I2, DYNC1LI2, DYNC2I1, DYNLL1, DYNLL2, DYNLRB1, DYNLT3, DZIP3, EBP, ECH1, ECHDC1, ECHS1, ECI1, ECI2, ECPAS, EEA1, EEF1A1, EEF1B2, EFNA1, EGF, EGR1, EHBP1, EHD2, EI24, EID1, EIF1AX, EIF2A, EIF2AK4, EIF2B2, EIF2B3, EIF2S1, EIF3C, EIF3I, EIF4A1, EIF4EBP1, EIF4ENIF1, EIF4G1, EIF4G3, EIF4H, EIF5A2, EIF5B, ELF3, ELL2, ELOA, ELP5, EMC1, EMC4, EMC6, EMC7, EMCN, EMP1, ENDOD1, ENG, ENPP2, ENPP4, ENTPD5, EPB41L2, EPB41L3, EPCAM, EPDR1, EPM2A, EPRS1, ERAL1, ERG, ERG28, ERGIC2, ERH, ERI2, ERLEC1, ERO1B, ERRFI1, ESAM, ESD, ESF1, ETFB, ETFDH, ETFRF1, ETNK2, ETS2, ETV5, EXD2, EXOSC8, EXPH5, EXTL2, F11, F2, F3, F9, FABP6, FABP7, FADS1, FADS3, FAF2, FAH, FAHD1, FAM114A2, FAM135A, FAM149B1, FAM162A, FAM171B, FAM204A, FAM20B, FAM234A, FAM234B, FAM3C, FAM81B, FANK1, FARSB, FASN, FASTKD1, FASTKD2, FAT4, FBLN2, FBN1, FBXO10, FBXO30, FBXO36, FBXO40, FBXW11, FCF1, FEM1B, FEM1C, FER, FERRY3, FGB, FGF1, FGG, FH, FHL1, FHL2, FKBP10, FKBP14, FKBP3, FKBP4, FKBP7, FLNB, FMO5, FNBP1L, FNDC3A, FOLH1, FOS, FOXA3, FREM1, FRS2, FSCN1, FTO, FTSJ3, FUCA2, FUNDC1, FXN, FXR1, FXR2, FXYD3, FYTTD1, FZD3, FZD6, G6PC3, GABRA4, GADD45A, GALNT2, GAMT, GART, GAS2L3, GBA3, GBE1, GBF1, GBP2, GC, GCG, GCLC, GCN1, GDAP1, GFM1, GFM2, GGCX, GGH, GGT7, GIPC2, GKAP1, GLB1L, GLCE, GLO1, GLRX, GLT8D1, GLYAT, GLYATL1, GMFB, GMNN, GMPS, GNAI1, GNE, GNL2, GNL3, GNPNAT1, GOLGB1, GOLIM4, GOLM1, GOLPH3L, GORASP2, GP2, GPALPP1, GPATCH4, GPHN, GPI, GPR107, GPR158, GPR180, GPR37, GPR85, GPS1, GPX2, GRB10, GRHPR, GSG1, GSKIP, GSS, GSTA1, GSTA3, GSTA5, GSTM1, GSTM4, GSTM5, GTF2H3, GTF2IRD2B, GTF3A, GTF3C1, GTF3C4, GTF3C6, GTPBP8, GUCY1A1, GUCY1B1, GYS1, GZF1, H1-0, H1-1, H2AC1, H2AZ1, H2AZ2, H4C2, H4C3, H4C4, H6PD, HACD1, HACD3, HACL1, HADH, HADHA, HADHB, HARS1, HAT1, HAX1, HDDC2, HDGFL3, HDHD3, HDLBP, HDX, HECTD1, HFM1, HIBADH, HIGD1A, HINT1, HINT2, HJV, HLF, HLTF, HMGB3, HMGCS1, HMGN3, HMGXB4, HNF1B, HNF4G, HNRNPA3, HNRNPH2, HOMER2, HOOK1, HPGD, HPS5, HPX, HSBP1, HSD11B2, HSD17B10, HSD17B13, HSD17B14, HSD17B4, HSD17B6, HSD3B2, HSF2, HSFY1, HSP90AA1, HSP90AB1, HSPA13, HSPA1A, HSPA1B, HSPA4, HSPA5, HSPA9, HSPE1, HSPG2, HSPH1, HUWE1, HYAL1, HYCC1, HYOU1, IARS1, IARS2, IBTK, ICA1, ICA1L, ICMT, ID1, ID3, IDE, IDH1, IDH2, IDH3B, IER3IP1, IFT122, IFT38, IFT46, IFT57, IFT70A, IFT74, IFT81, IFT88, IFTAP, ILF2, IMMT, IMP4, INTS12, INTS14, IPO13, IPO4, IPO5, IPO7, IRGC, ISCA1, ISOC1, ISYNA1, ITGA2, ITGA9, ITGB1BP2, ITPRID2, IVD, JADE3, JAGN1, JHY, JRKL, JUN, JUP, KANK1, KANK2, KARS1, KCNMB4, KCTD3, KDELR1, KDELR2, KDM1A, KDM4D, KDSR, KGD4, KIAA1143, KIAA1191, KIF3A, KIF3B, KIF5A, KIF5B, KIFAP3, KIT, KLF10, KLF11, KLF9, KLHL13, KLHL15, KLHL31, KMT5A, KNG1, KNSTRN, KPNA2, KPNA3, KPNA5, KPNA6, KRTAP4-7, KTN1, LACTB2, LANCL1, LANCL2, LAPTM4A, LAPTM4B, LARP1B, LARP7, LARS1, LDAF1, LDHA, LDLR, LEPROT, LGALS1, LGALS3BP, LGI1, LIG3, LIMA1, LIN7C, LIPC, LMAN1, LMAN2L, LNPK, LNX2, LOC389831, LOX, LPCAT3, LPIN1, LRCH2, LRP12, LRP2, LRP5, LRPPRC, LRRC1, LRRC27, LRRC34, LRRC39, LRRC40, LRRCC1, LSM12, LSM3, LSM5, LYRM2, LYRM4, LYRM7, LYSMD1, LZIC, MACROH2A2, MAD2L2, MAGED1, MAGED2, MAGEH1, MAGOH, MAK16, MANEA, MAP1A, MAP3K12, MAP3K20, MAP4K3, MAPDA, MAPK12, MAPK6, MARK1, MAST2, MAT1A, MAT2A, MATN3, MBIP, MBTPS2, MCCC1, MCCC2, MCFD2, MDH1, MDH2, MEA1, MECOM, MED11, MEIS1, MERTK, MEST, METAP2, METTL5, MGST1, MGST2, MICU3, MID1IP1, MIER3, MIF, MIMS1, MINDY2, MIPOL1, MIX23, MLEC, MLH1, MLLT10, MLLT11, MMAA, MMACHC, MMP2, MMP3, MMP7, MMRN1, MMUT, MNS1, MOB4, MOCS2, MON1A, MORF4L2, MORN2, MOSMO, MPC1, MPC2, MPDU1, MPI, MPPED2, MRM1, MRPL1, MRPL13, MRPL15, MRPL18, MRPL2, MRPL21, MRPL24, MRPL3, MRPL33, MRPL34, MRPL35, MRPL37, MRPL39, MRPL4, MRPL40, MRPL41, MRPL42, MRPL45, MRPL46, MRPL47, MRPL50, MRPL51, MRPL57, MRPL58, MRPS10, MRPS11, MRPS12, MRPS15, MRPS16, MRPS17, MRPS18B, MRPS22, MRPS23, MRPS27, MRPS35, MRPS7, MRRF, MRS2, MRTO4, MSMO1, MSRB2, MSRB3, MT1E, MT1G, MTCH2, MTCL2, MTCP1, MTERF2, MTFR1, MTFR1L, MTHFD1, MTIF2, MTMR2, MTOR, MTREX, MTRR, MTX2, MYBPC2, MYCT1, MYEF2, MYF6, MYH10, MYH6, MYL6, MYL6B, MYLK2, MYNN, MYO1E, MYO5C, MYO9A, MYOC, MYPN, NAA15, NAA35, NAALADL2, NABP2, NADK2, NAE1, NANS, NAP1L2, NAP1L3, NAP1L5, NAPG, NARS1, NAV1, NDN, NDRG3, NDUFA6, NDUFA7, NDUFA8, NDUFA9, NDUFAB1, NDUFAF1, NDUFAF4, NDUFAF7, NDUFB10, NDUFB11, NDUFB4, NDUFB5, NDUFB7, NDUFB9, NDUFC1, NDUFC2, NDUFS1, NDUFS2, NDUFS3, NDUFS5, NDUFV1, NECTIN2, NEDD4, NEGR1, NEK10, NENF, NET1, NF1, NFE2L3, NFIA, NFS1, NFU1, NFYB, NIFK, NIPAL2, NIPSNAP1, NIPSNAP2, NIPSNAP3B, NKIRAS1, NMD3, NME1, NME2, NME5, NME7, NNT, NOAZFP, NOB1, NOC2L, NOC3L, NOL8, NOLC1, NOP10, NPHP1, NPR3, NQO1, NR1D2, NR1H3, NR2F6, NR4A1, NR4A2, NR4A3, NRAS, NRG4, NRIP1, NSDHL, NT5C3B, NT5DC2, NUCB2, NUDCD1, NUDT12, NUDT21, NUDT4B, NUDT9, NUP155, NUP188, NUP62CL, NUP88, NXF3, NXT2, OBI1, OBSL1, OCLN, OCRL, ODR4, OGFOD1, OLA1, ONECUT2, OPA1, OPHN1, OPTN, OR7D4, ORC3, ORC5, OSBPL1A, OSBPL9, OSCP1, P4HB, PACRGL, PAICS, PAK1IP1, PALB2, PALS1, PARD3B, PARP1, PARP2, PARP6, PBDC1, PBLD, PBX1, PCBD1, PCCA, PCCB, PCDH11X, PCDH17, PCDH9, PCDHB12, PCM1, PCMT1, PCNT, PCOLCE2, PCP4L1, PCSK1, PCYT2, PDCD2L, PDE11A, PDE1C, PDE4D, PDE7B, PDGFC, PDGFD, PDHA1, PDHX, PDIA4, PDIA6, PDIK1L, PDK2, PDLIM1, PDZD11, PDZD2, PEPD, PER1, PES1, PEX12, PEX13, PEX19, PEX2, PEX5, PFDN1, PFDN6, PFKFB1, PFKM, PFKP, PGA5, PGAP1, PGAP4, PGM3, PGM5, PGRMC1, PHACTR1, PHACTR2, PHACTR4, PHAF1, PHF7, PHGDH, PHKA1, PHLDB2, PHYH, PHYHIPL, PIGH, PIGK, PIGR, PIGT, PIGU, PIK3C2A, PIN4, PIP4K2C, PIP5K1A, PITRM1, PKD1L3, PKIA, PKIG, PKP4, PLA2G1B, PLA2R1, PLAA, PLAU, PLCB4, PLCH1, PLCXD2, PLD1, PLEKHA3, PLEKHA5, PLEKHA6, PLK1, PLK2, PLOD1, PLOD2, PLRG1, PLS1, PLSCR4, PLXNB2, PNPLA8, PNPO, PNPT1, POFUT1, POGLUT2, POGLUT3, POLD2, POLDIP2, POLK, POLR1E, POLR2C, POLR2H, POLR2I, POLR2K, POMGNT1, POMP, POMT2, PON2, PPFIBP1, PPIG, PPIL1, PPIP5K1, PPME1, PPP1R14D, PPP1R27, PPP1R7, PPP2CB, PPP2R1A, PPP2R1B, PPP2R5D, PPP3R2, PPP5C, PRADC1, PRDX1, PRDX3, PRDX4, PREX2, PRICKLE4, PRKAB2, PRKAG1, PRKAR2A, PRKCI, PRKG1, PRKRA, PRM1, PRMT1, PRMT5, PRND, PRNP, PRODH, PRPF8, PRPS1, PRXL2A, PSEN2, PSMA2, PSMA4, PSMA6, PSMB2, PSMB5, PSMB6, PSMB7, PSMC1, PSMC2, PSMC3, PSMC4, PSMC5, PSMD1, PSMD10, PSMD11, PSMD12, PSMD14, PSMD2, PSMD3, PSMD4, PSMD7, PSMD8, PSMG1, PTBP2, PTCD3, PTGER3, PTGR2, PTMS, PTP4A1, PTP4A2, PTPN11, PTPN13, PTPN20, PTPRD, PTX3, PUS7, PVR, PXDC1, PXMP2, PXMP4, PYGB, QDPR, QSER1, RAB13, RAB18, RAB29, RAB6C, RABEP1, RABGAP1, RABL3, RAD50, RAD54B, RALBP1, RANBP17, RANBP2, RANGRF, RARS1, RASAL2, RAVER2, RBBP8, RBKS, RBM8A, RBMS2, RBP5, RBPMS, RBX1, RECK, REXO2, RFC1, RFX4, RGPD4, RGPD5, RGS1, RHBDD2, RHEB, RHOB, RHOBTB1, RHOBTB3, RIC8B, RIDA, RIOK2, RIOX2, RND1, RND2, RNF150, RNF217, RNLS, ROCK2, ROMO1, ROPN1, RPF2, RPL21, RPL24, RPL26L1, RPL27, RPL34, RPL35, RPL35A, RPL36AL, RPL41, RPLP0, RPN2, RPS15A, RPS19BP1, RPS20, RPS21, RPS24, RPS27, RPS27L, RPS3, RPS3A, RPS6KA6, RPSA, RPUSD4, RRAGD, RRBP1, RRM1, RRP15, RRS1, RSL1D1, RSL24D1, RTCB, RTKN, RTL5, RTL8A, RTL8B, RTRAF, RUFY3, RUSC2, RUVBL2, RWDD1, RWDD2A, RWDD2B, RYK, S100A1, SAA4, SAMM50, SAP18, SAR1A, SAT2, SAV1, SBDS, SC5D, SCAMP1, SCAMP5, SCARA5, SCARB1, SCARB2, SCCPDH, SCD, SCGB2A2, SCMH1, SCN2A, SCNN1G, SCRN1, SDAD1, SDHA, SDHB, SDHC, SEC11C, SEC16B, SEC23A, SEC31A, SEC61B, SEC62, SEC63, SELENOI, SELENOK, SELENOS, SEMA3C, SEPHS1, SERAC1, SERBP1, SERINC1, SERPINB5, SERPIND1, SERPINE2, SERPINH1, SERPINI1, SERPINI2, SESN1, SESTD1, SET, SETD3, SETD9, SETMAR, SF3A3, SF3B5, SGF29, SGIP1, SGK2, SGTA, SH3BP4, SH3RF1, SHLD2, SHPK, SHROOM4, SIAE, SIRT2, SKA2, SKIC3, SLAIN2, SLC10A5, SLC12A2, SLC16A1, SLC16A9, SLC1A4, SLC22A17, SLC25A12, SLC25A13, SLC25A15, SLC25A25, SLC25A30, SLC25A33, SLC26A7, SLC27A2, SLC27A6, SLC29A1, SLC2A10, SLC2A4, SLC30A9, SLC33A1, SLC35B1, SLC35B4, SLC35F5, SLC37A4, SLC39A6, SLC39A8, SLC3A2, SLC43A1, SLC43A3, SLC44A1, SLC44A3, SLC52A3, SLC5A6, SLIRP, SLITRK4, SMAD1, SMAD5, SMAD9, SMARCE1, SMIM8, SMYD1, SMYD2, SNAP25, SNAP91, SNAPIN, SNRNP27, SNRPD2, SNRPG, SNRPN, SNU13, SNX15, SNX16, SNX33, SNX4, SOAT2, SOCS5, SOCS6, SOD1, SOHLH2, SOSTDC1, SPA17, SPAG5, SPATA17, SPATA20, SPATA31G1, SPATA6, SPATA7, SPATS1, SPATS2, SPECC1L, SPINK1, SPIRE1, SPON1, SPRED2, SPRY1, SPRY2, SPRYD4, SPRYD7, SPTAN1, SPTBN1, SPTLC3, SQLE, SREK1IP1, SRFBP1, SRP68, SRP9, SRPRB, SSR3, SSX2IP, ST7, STAC3, STAP2, STARD5, STEAP3, STIP1, STK25, STK3, STK33, STMN2, STOM, STON2, STPG1, STRIP2, STRN3, STT3A, STX12, STX8, STXBP5L, STXBP6, SUCLA2, SUCLG1, SULT4A1, SUMO1, SUOX, SUPT6H, SUPV3L1, SYAP1, SYP, SYPL1, SYT11, SYT4, SYTL4, TACO1, TAF13, TANC1, TARS1, TAT, TATDN1, TAX1BP1, TBC1D8B, TCAIM, TCEA2, TCEAL1, TCEAL2, TCEAL3, TCEAL4, TCEAL5, TCEAL6, TCEAL8, TCEAL9, TCF12, TCF4, TCP10L, TCP11L1, TCTN2, TDG, TEX2, TFB2M, TFCP2L1, TFDP2, TFPI, THAP10, THAP9, THBS3, THG1L, THRA, THRB, THRSP, THUMPD3, TIE1, TIGD7, TIMM10, TIMM13, TIMM21, TIMM50, TIMM8B, TIMMDC1, TJP2, TLCD3A, TLR3, TM4SF1, TM7SF2, TM9SF1, TM9SF3, TM9SF4, TMED10, TMED2, TMED3, TMED7, TMEM106B, TMEM106C, TMEM109, TMEM126A, TMEM126B, TMEM143, TMEM144, TMEM147, TMEM14C, TMEM182, TMEM183A, TMEM184C, TMEM205, TMEM242, TMEM256, TMEM38B, TMEM45A, TMEM50B, TMEM53, TMEM63C, TMEM67, TMEM97, TMEM98, TMT1A, TMX2, TNNT3, TNS3, TOB2, TOGARAM1, TOMM34, TOMM40L, TOMM7, TOMM70, TOR1AIP2, TP53BP1, TPI1, TPM2, TPMT, TPRKB, TPSAB1, TPX2, TRAPPC6B, TRIM16, TRIM29, TRIM37, TRMT5, TRMT6, TRPC1, TRUB1, TRUB2, TSACC, TSC22D1, TSLIG3A, TSPAN13, TSPAN3, TSPAN31, TSPYL1, TSPYL2, TSPYL5, TSR1, TTC23, TTC33, TTC7B, TTLL5, TTLL7, TUBA1B, TUBE1, TUFT1, TULP3, TWSG1, TXLNB, TXN2, TXNDC9, TXNL1, TYW3, UAP1, UBA5, UBE2D4, UBE2V2, UBFD1, UBL5, UBQLN1, UBR4, UBXN10, UCHL1, UCHL3, UFM1, UFSP2, UGDH, UGGT2, UGP2, UGT2B4, UQCC2, UQCR10, UQCRB, UQCRC1, UQCRC2, UQCRFS1, UQCRQ, USE1, USO1, USP11, USP14, USP16, USP46, USP47, USP5, USP6, UTP11, UTP15, UTP4, VAT1, VBP1, VDAC2, VEGFA, VEZT, VGLL1, VKORC1L1, VPS13A, VPS26A, VPS37A, VSNL1, VTN, VWA5A, VWF, WARS2, WASL, WBP11, WBP4, WDR12, WDR19, WDR47, WDR83OS, WEE1, WT1, XIRP2, XPNPEP1, XPNPEP3, XPO5, XYLB, YARS1, YIPF5, YME1L1, YWHAG, ZBTB10, ZBTB43, ZC3H12C, ZC3H14, ZCCHC13, ZCRB1, ZDHHC16, ZDHHC4, ZDHHC9, ZEB1, ZFHX3, ZFP1, ZFP91, ZFR, ZHX3, ZKSCAN1, ZMPSTE24, ZMYM4, ZMYND11, ZMYND12, ZNF112, ZNF14, ZNF16, ZNF233, ZNF260, ZNF302, ZNF320, ZNF385B, ZNF415, ZNF436, ZNF462, ZNF471, ZNF473, ZNF501, ZNF507, ZNF510, ZNF521, ZNF560, ZNF57, ZNF595, ZNF608, ZNF680, ZNF713, ZNF91, ZNF92, ZPBP, ZPR1, ZW10

Column: pone.0008990.s004.xls-Genes_Down_HSPC-Gene_Name
Genes (337): ABCC3, ABLIM2, ACP3, ACSBG2, ADAMTS15, ADGRD1, ADORA3, AFAP1, AFM, AHCTF1, AHSG, AIFM2, AJUBA, AKAP4, AKTIP, ALPL, AMBP, AMN1, APBB1, AQP3, AQP9, ARHGAP24, ARID3C, ARID5B, AXIN2, B3GNT7, BAIAP2L1, BCL6, BHMT, C16orf78, C1QA, C3AR1, C5AR1, CADM1, CALB1, CALCB, CAMK2D, CAMK4, CBX7, CCDC60, CCDC68, CCL18, CD14, CD24, CD68, CD93, CDKL5, CEACAM1, CEBPD, CFAP300, CFD, CHD7, CLEC14A, CLEC4G, CNKSR2, COPZ2, CPD, CPEB4, CRISPLD2, CRK, CRY2, CSDC2, CSGALNACT1, CST3, CTRL, CTSB, CTSH, CXCL16, CYBB, CYP1B1, CYP27A1, CYP8B1, CYSTM1, DGAT2, DGKH, DIP2C, DMWD, DOCK9, DPP4, DTX4, EBF1, ECHDC2, EFHD1, EGLN1, EIF4EBP2, ELAPOR1, ENAM, EVI5, EXT1, F5, FAIM2, FAM171A1, FAM3B, FAXDC2, FBXO17, FCGR2B, FCGR3A, FCRL4, FGA, FGD4, FGL2, FMN1, FNDC3B, FOLR2, FRMD3, FRMD4A, FYB2, GALM, GALNT13, GARRE1, GGT5, GIMAP4, GLUL, GNG11, GNGT1, GPHA2, GPR155, GPR34, GRIP1, HABP2, HAO2, HBA1, HBA2, HBB, HEATR5A, HEY1, HHATL, HMOX1, HOGA1, HP, HRG, HSD17B2, HSF2BP, HSPB2, HVCN1, IGF2R, IGSF9B, IL13RA1, IL17RD, IL32, INA, INHBE, IPCEF1, IRS1, ITIH2, KAT2B, KCNIP2, KCNJ2, KCNK18, KCNMB1, KCTD12, KCTD21, KIAA0513, KIAA1328, KIF5C, KLHL27, KLHL38, KLK1, KLK10, KLK13, KREMEN1, KRT23, KRT5, LANCL3, LGALS3, LHX5, LIN7A, LONRF3, LPA, LPP, LRRN3, LSR, LTF, LYPLA2, MACROD2, MAF, MAFB, MAPK8IP1, MARCKS, MEF2A, MLXIPL, MME, MMS22L, MORC4, MPEG1, MRGPRE, MRGPRF, MRPL20, MSH4, MTSS1, MYBPH, MYO5B, NAALAD2, NAT2, NAV3, NBR1, NCLN, NDRG4, NFXL1, NHLRC2, NMRK2, NR3C2, NXN, OLFM1, PADI2, PATJ, PCDHB11, PCSK5, PDE3B, PDE8A, PDXK, PDZRN3, PHYHIP, PI16, PKNOX2, PLCG1, PLEKHA1, PLEKHB1, PLEKHH1, PLEKHH2, PLIN5, PLVAP, PPARG, PPFIBP2, PPP1R12B, PRG3, PRKCA, PRLR, PRR4, PSG6, PTCH1, PTPRJ, RAB30, RAB3B, RASGRF2, RASL10A, RASSF4, RBP7, REEP5, RGS4, RGS7BP, RHOU, RNASE6, RNF113B, RNF157, RTBDN, RTN1, S100A11, SASH1, SCN2B, SCNN1B, SCPEP1, SCRG1, SELENBP1, SELENOM, SERPINA1, SERPINA6, SFMBT1, SGK1, SH2D4A, SHISA4, SIPA1L2, SLAMF6, SLC12A3, SLC14A1, SLC15A3, SLC16A10, SLC24A2, SLC25A18, SLC2A2, SLC34A2, SLC44A4, SLC4A1, SLC6A12, SLC7A7, SLC8A1, SMPDL3A, SNTA1, SNTB2, SNX25, SPTB, ST14, ST6GALNAC2, ST6GALNAC3, STEAP4, SULF2, SYNE1, SYNE2, SYTL2, TAFA4, TANGO6, TBC1D8, TBC1D9, TDRD12, TDRP, TECRL, TENM1, TGFBI, TGM6, THAP5, THBD, TIAM1, TIGAR, TLR4, TMEM45B, TMSB4X, TNIP3, TNNC2, TNNT2, TOLLIP, TOM1, TOM1L2, TPCN1, TPRG1, TRIM73, TRPM3, TSHR, TSHZ2, TSPAN18, TSPO2, TSSK2, TUBA4A, TUBA4B, UGCG, UGT2B15, VCAN, WARS1, WBP1L, WBP2, WDFY3, WDR72, WIPI1, WLS, XRRA1, ZCCHC24, ZNF208, ZNF506

Column: pone.0008990.s004.xls-Genes_Down_Common-Gene_Name
Genes (1293): A2M, A4GALT, ABCA1, ABCA5, ABCA6, ABCA8, ABCA9, ABCB4, ABCC9, ABCE1, ABHD6, ABI3BP, ABLIM3, ABRA, ACACB, ACADL, ACADSB, ACAT1, ACE2, ACO1, ACO2, ACTA2, ACTC1, ACTG2, ACTN2, ACVR2A, ACVR2B, ACVRL1, ADAM9, ADAMTS1, ADAMTS5, ADAMTS9, ADCY2, ADCY5, ADCY9, ADGRB3, ADGRF5, ADGRG2, ADGRL2, ADGRL3, ADGRL4, ADH1A, ADH1B, ADH1C, ADIRF, ADM, ADPRHL1, ADRA1A, ADSS1, AGPAT3, AGT, AGTR1, AK1, AKAP1, AKAP12, AKAP3, AKAP6, AKR1C2, ALDH1A2, ALDH1A3, ALDH1B1, ALDH1L1, ALDH1L2, ALDH2, ALDH3A2, ALDH6A1, ALDOB, ALPK2, ALPK3, ALS2, AMPH, ANG, ANGPTL1, ANGPTL2, ANK2, ANK3, ANKRD1, ANKRD18A, ANKRD2, ANKRD36, ANO1, ANO5, ANO6, ANTXR1, ANXA9, AOC3, AP3S2, APBB2, APOB, APOBEC2, APOC2, APOD, APOE, APOH, APOLD1, AQP1, AQP4, AQP7, AR, ARFGEF3, ARGFX, ARHGAP12, ARHGAP28, ARHGAP29, ARHGAP42, ARHGEF12, ARHGEF28, ARL1, ARL4D, ARPP21, ARSJ, ARSL, ART3, ART4, AS3MT, ASAH2, ASAP2, ASB11, ASB2, ASB5, ASPA, ASPN, ASS1, ASTN2, ATAD3B, ATF6B, ATG10, ATP13A4, ATP1B2, ATP5PD, ATRNL1, AVPR1A, AXL, AZGP1, BACE2, BAG3, BAMBI, BBOX1, BBS12, BCAM, BCL2L13, BDKRB2, BEST3, BGN, BHLHA15, BHMT2, BMERB1, BMPR1A, BMPR2, BNC2, BNIP3, BSG, BTF3, C10orf62, C11orf52, C12orf60, C14orf132, C1D, C1QB, C1QC, C1QTNF1, C1QTNF7, C1R, C1S, C1orf115, C1orf198, C2, C3, C6, C7, CA11, CA12, CA2, CA6, CAB39L, CABCOCO1, CABYR, CACNA1A, CACNA1C, CACNA2D1, CADM3, CADPS, CADPS2, CALD1, CALHM5, CAMK2N1, CAMSAP2, CAP2, CASQ2, CAV1, CAV2, CAVIN3, CBS, CCDC110, CCDC198, CCDC3, CCDC50, CCDC73, CCDC80, CCL14, CCL2, CCL21, CCN1, CCNB3, CCND1, CD151, CD163, CD209, CD248, CD276, CDC27, CDC42BPB, CDC50B, CDH1, CDH11, CDH13, CDH19, CDH5, CDKL2, CDO1, CDON, CDS1, CECR2, CEP63, CES1, CFAP206, CFAP61, CFB, CFHR4, CFL2, CGNL1, CHDH, CHGB, CHL1, CHN1, CIART, CILP, CIPC, CISD1, CKB, CKM, CKMT1A, CKMT1B, CKMT2, CLCN3, CLCN4, CLCN5, CLDN11, CLDN12, CLDN4, CLDN5, CLDN8, CLIC4, CLIC5, CLIP1, CLMN, CLMP, CLOCK, CLPTM1, CLRN3, CLSTN2, CLTCL1, CLU, CMTM4, CMYA5, CNN1, CNTN1, COA3, COL12A1, COL14A1, COL15A1, COL1A1, COL1A2, COL3A1, COL4A1, COL4A2, COL4A5, COL5A2, COL6A1, COL6A2, COL6A3, COL8A1, COLEC12, COQ9, COX17, COX7A1, COX8A, CPE, CPEB3, CPM, CPS1, CPXM2, CRAT, CREM, CRIM1, CRIP2, CRIPTO3, CRISP1, CRYAB, CRYBG3, CSRNP3, CSRP2, CSRP3, CTNNA3, CTNNAL1, CTSD, CTSL, CTTN, CX3CL1, CXCL12, CXCL14, CYB5A, CYB5R1, CYB5R2, CYCS, CYP2B6, CYP2E1, CYP2J2, CYP3A4, CYP3A5, CYP3A7, CYP4B1, CYP4X1, DAAM2, DAB2, DAG1, DAO, DCAF6, DCBLD2, DCLK1, DCN, DCUN1D2, DCXR, DDAH1, DDI2, DDIT4L, DDR1, DDR2, DDX25, DEFB1, DENND2B, DEPP1, DHCR24, DHRS3, DIO2, DIPK2B, DKK3, DMBT1, DMD, DMPK, DMXL2, DNAJB5, DNER, DNMBP, DPT, DPYS, DSEL, DSP, DST, DTNA, DTNB, DUSP16, DUSP26, DYNC1H1, DYNC1I1, DYNC2H1, DZIP1, ECHDC3, ECM2, EDIL3, EDNRA, EDNRB, EEF1A2, EFEMP1, EFNB2, EGFR, EHF, ELAVL3, ELOB, ELOC, ELOVL2, ELP6, EML1, EMP2, ENPEP, ENPP1, ENPP5, ENTREP1, EPAS1, EPB41L1, EPB41L4A, EPB41L4B, EPB41L5, EPHA3, EPHA4, EPHA7, EPHX1, EPS8, ERBB2, ERBB3, ERBB4, ESRP1, ESRP2, ESRRG, ETNPPL, ETV1, EXOC6B, EYA1, EYA4, F10, F2RL3, F8, FABP1, FABP3, FABP4, FAM107A, FAM110B, FAM114A1, FAM13C, FAM20A, FANCG, FARP1, FBLN1, FBLN5, FBXL2, FBXO21, FBXO32, FBXW10B, FERMT2, FEZ1, FGD6, FGF14, FGFR1, FGFR2, FHL5, FHOD3, FILIP1, FITM2, FKBP9, FLNC, FLRT3, FLT1, FLVCR2, FMNL2, FMO1, FMO2, FMOD, FN1, FOLR1, FPR3, FREM2, FRK, FRMD6, FRZB, FSIP2, FST, FUNDC2, FXYD1, FXYD6, FZD4, GABARAPL1, GABRB2, GABRE, GADD45G, GALNT15, GALNT16, GAPDH, GAREM1, GARNL3, GATM, GDF15, GEM, GFPT1, GFRA1, GGT1, GHR, GJA1, GJC1, GLDC, GLIPR1L2, GLIS3, GLS2, GLT6D1, GLT8D2, GNA11, GNG12, GOLGA4, GOT1, GPAM, GPC3, GPC4, GPC6, GPD1, GPD1L, GPM6A, GPM6B, GPNMB, GPR176, GPRC5A, GPRC5B, GPRC5C, GPT2, GPX3, GPX4, GRAMD2B, GRB14, GREM1, GRIA1, GSN, GSTT1, GTF2IRD1, GUCY1A2, GULP1, GYG1, GYS2, HAMP, HCCS, HCFC2, HCRTR1, HECTD2, HEPH, HES1, HEY2, HID1, HIPK2, HMCN1, HMGCS2, HNF4A, HNMT, HOMER1, HORMAD2, HOXD8, HPD, HPN, HRC, HSD11B1, HSDL2, HSF4, HSPA2, HSPA4L, HSPB1, HSPB6, HSPB7, HSPB8, HTRA1, HYDIN, ID4, IDH3A, IDI2, IFI27, IFT172, IGF1, IGFBP2, IGFBP3, IGFBP4, IGFBP5, IGFBP6, IL17RB, IL1R1, IL33, IL6ST, INPP5D, INS-IGF2, INSR, IP6K3, IQCK, IRF6, ISLR, ITGA1, ITGA3, ITGA8, ITGAV, ITGB5, ITGB8, ITIH3, ITIH4, ITIH5, ITSN1, JAG1, JAM2, JCAD, JPH1, KBTBD12, KCNAB1, KCND3, KCNJ16, KCNJ3, KCNJ8, KCNMA1, KCNT2, KCTD14, KCTD9, KDR, KHDRBS3, KIAA1217, KIF1B, KIF1C, KIF21A, KIFBP, KITLG, KL, KLC2, KLHL10, KLKB1, KRT15, KRT18, KRT19, KRT6A, LAMA2, LAMA4, LAMB1, LAMB2, LAMC1, LAMC2, LARGE1, LARP6, LBP, LDB2, LDB3, LGALS4, LGI4, LGMN, LGR4, LGR5, LIFR, LIPG, LIPH, LMCD1, LMO3, LMO7, LMOD2, LONRF2, LPL, LRIG1, LRIG3, LRP1, LRP6, LRRC17, LRRC2, LRRC49, LRRC51, LTBP1, LTBP2, LUM, LURAP1L, LYVE1, MAEL, MAGI1, MAL2, MAOA, MAOB, MAP1B, MAP2, MAP3K6, MAP4, MAPK10, MAPRE3, MAPT, MARVELD2, MASP1, MATN2, MB, MBNL2, MCAM, MCC, ME1, MEIS2, MET, MFAP3L, MFAP4, MFAP5, MFGE8, MFN2, MGP, MGST3, MIA2, MID1, MID2, MITF, MLF1, MLIP, MMRN2, MOB3B, MOCOS, MOCS1, MPDZ, MPZL2, MRAS, MRC1, MRO, MRPL10, MRTFB, MS4A6E, MSR1, MT1B, MT1F, MT1H, MT1M, MT1X, MT4, MTARC2, MTCL1, MTCL3, MTTP, MTUS1, MUC15, MUSK, MXRA5, MXRA8, MYBPC1, MYH1, MYH11, MYH2, MYH7, MYH8, MYL1, MYL11, MYL2, MYL3, MYL9, MYLK, MYO1B, MYO1C, MYO1D, MYO6, MYOCD, MYOF, MYOM1, MYOM2, MYOM3, MYOT, MYOZ1, NADSYN1, NAV2, NBEAL1, NCALD, NCAM1, NCAM2, NCEH1, NCKAP1, NDFIP2, NDNF, NDRG1, NDRG2, NDUFA1, NEB, NEBL, NECTIN3, NEDD4L, NELL1, NEO1, NEXN, NFE2L1, NFIB, NFIC, NHSL1, NIBAN2, NID1, NID2, NKTR, NLGN4X, NMNAT2, NNMT, NOMO3, NOSTRIN, NOTCH3, NOVA1, NOX4, NPAS2, NPNT, NPY1R, NR1D1, NR1H4, NR2F2, NR5A2, NRAP, NRCAM, NRP1, NRP2, NT5DC3, NT5E, NTN4, NTRK2, NUAK1, NUP50, NUPR1, OGDH, OGDHL, OGN, OLAH, OLFM4, OLFML3, OMD, OSMR, OTUB2, OTUD7B, P4HA1, PACSIN3, PAFAH1B1, PAGE1, PAK3, PALLD, PALMD, PAM, PAMR1, PAPSS2, PARD3, PARM1, PARVA, PC, PCDH18, PCDHB10, PCDHB13, PCDHB14, PCDHB15, PCDHB16, PCDHB2, PCDHB4, PCDHB5, PCDHGC5, PCGF2, PCK1, PCLO, PCOLCE, PCSK2, PCSK6, PCYOX1, PDCL3, PDE1A, PDE2A, PDE3A, PDE4DIP, PDE5A, PDE8B, PDGFA, PDGFRB, PDGFRL, PDK4, PDLIM3, PDLIM5, PDPN, PEA15, PEBP4, PEG10, PERP, PFKFB3, PFN2, PGAM2, PGM1, PHB1, PHLDA1, PHLDB1, PHYHD1, PIK3C2G, PIK3R3, PKP2, PLA2G2A, PLA2G4C, PLAAT3, PLAAT5, PLAT, PLCE1, PLGLB2, PLIN1, PLIN2, PLIN4, PLN, PLP1, PLPP1, PLPP3, PLS3, PLTP, PLXNA2, PMEPA1, PMM1, PMP2, PMP22, PNPLA4, PODN, PODXL, POF1B, POM121, PON3, POPDC1, POPDC2, POR, POSTN, POTEB, PPARA, PPARGC1A, PPIA, PPIC, PPP1R13B, PPP1R2B, PPP1R3A, PPP1R3C, PPP2R3A, PRDX2, PRELP, PREPL, PRG4, PRICKLE2, PRKAA2, PRKD1, PRM2, PROS1, PROX1, PRRG1, PRRT2, PRRX1, PRSS23, PRSS8, PRUNE2, PSAT1, PSD3, PTGDS, PTGFRN, PTGIS, PTGR1, PTH1R, PTK2, PTN, PTPN14, PTPN21, PTPN3, PTPRB, PTPRF, PTPRG, PTPRK, PTPRM, PTPRQ, PTPRS, PTPRZ1, PVALB, PWWP3B, PYGM, PYGO1, RAB23, RAB25, RAB3IP, RABGAP1L, RAC1, RAI14, RALGAPA1, RANBP3L, RAPGEF4, RAPGEF5, RAPH1, RARB, RARRES1, RARRES2, RASD1, RASSF8, RBBP4, RBFOX2, RBM24, RBM41, RBMS3, RBP4, RBPMS2, RC3H1, RCAN1, RCAN2, RDH10, RDX, REEP1, REEP6, RELN, RERG, RETSAT, RFTN2, RGL1, RGMB, RGN, RGS5, RHOD, RHOJ, RHPN2, RIMS1, RIN2, RNASE1, RND3, RNF128, RNF148, RNF152, RNF180, RNF43, ROBO1, ROPN1B, ROR1, RORC, RPL13A, RPL15, RPL17, RPL23A, RPL29, RPL3, RPL3L, RPL7, RPL7A, RPL9, RPS6KA2, RRAD, RRAS, RSU1, RTL8C, RTN3, RUNX1T1, RYR1, RYR2, S100A16, S1PR3, SAA1, SAA2, SAMD4A, SAR1B, SCGN, SCLY, SCML1, SCN1B, SCN7A, SCP2, SCUBE2, SDC2, SDC4, SDS, SEL1L, SELE, SELENOP, SELENOT, SELENOW, SEMA4G, SEMA5A, SEMA6A, SEMA6D, SENP8, SERINC2, SERPINA3, SERPINA5, SERPINB6, SERPINF1, SERPINF2, SERPING1, SETD7, SFRP1, SFRP2, SFRP4, SGCA, SGCD, SGCE, SGCG, SH3BGRL2, SH3D19, SH3RF2, SHMT1, SHROOM3, SHTN1, SIK2, SLC13A3, SLC16A12, SLC16A2, SLC16A4, SLC16A7, SLC17A7, SLC19A2, SLC19A3, SLC1A1, SLC1A2, SLC1A3, SLC20A2, SLC22A3, SLC22A5, SLC25A23, SLC25A26, SLC25A4, SLC26A4, SLC2A12, SLC31A1, SLC36A2, SLC38A3, SLC38A4, SLC39A14, SLC3A1, SLC41A1, SLC41A2, SLC44A5, SLC4A4, SLC5A1, SLC6A2, SLC7A2, SLC7A8, SLCO2A1, SLCO2B1, SLIT2, SLIT3, SLN, SLPI, SMARCA1, SMOC1, SMPX, SNX7, SNX9, SORBS1, SORBS2, SORT1, SOX5, SOX6, SPARC, SPARCL1, SPATA18, SPATA6L, SPATS2L, SPOCK1, SPP1, SPPL2A, SPR, SPRED1, SPRY4, SPSB1, SPX, SRGAP1, SRL, SRPX, SRPX2, SSPN, STARD13, STC1, STEAP2, STK31, STS, STXBP1, SUCLG2, SULF1, SV2B, SVEP1, SVIL, SVOP, SYCP2, SYNC, SYNJ2BP, SYNM, SYNPO2, SYNPO2L, SYT9, TACC2, TACSTD2, TAGLN, TAX1BP3, TBC1D4, TBX3, TCEA1, TCEA3, TCF21, TCIM, TCN2, TDRD1, TEAD1, TEK, TENM2, TF, TFAP2C, TGFB2, TGFB3, TGFBR3, TGM2, THBS1, THBS2, THBS4, THSD4, THSD7A, THY1, TIMM8A, TIMP1, TIMP3, TIMP4, TJP1, TLE1, TLL1, TLN2, TM4SF18, TMC4, TMC7, TMEM100, TMEM116, TMEM120A, TMEM176A, TMEM176B, TMEM35A, TMEM37, TMEM38A, TMEM47, TMEM63B, TMOD1, TMPRSS11F, TMPRSS2, TMT1B, TMTC1, TMTC3, TNC, TNFAIP1, TNFRSF14, TNFRSF19, TNFRSF1A, TNNC1, TNNI1, TNNI3K, TNNT1, TNS1, TOB1, TOMM20, TP53I3, TP63, TPD52L1, TPM1, TPPP2, TRAP1, TRDN, TRIM2, TRIM55, TRIM63, TRIP10, TRMT9B, TSKU, TSPAN1, TSPAN12, TSPAN15, TSPAN6, TSPAN7, TSPAN8, TSPAN9, TST, TTN, TTPA, TUBA8, TUBG1, TUBG2, TUSC3, TYRP1, UACA, UBR3, UEVLD, UGT2B11, UGT8, UNC13B, UNC13C, UNC45B, USP13, USP2, USP28, USP31, USP44, USP53, USP54, UVSSA, VAPB, VCAM1, VDAC1, VEGFD, VGLL3, VIT, VLDLR, VSTM4, VTI1B, WASF3, WFDC2, WFS1, WHR1, WNK3, WSB2, WWC2, WWP1, WWTR1, XG, XIRP1, XPNPEP2, XRCC6, YAP1, YIF1A, YIPF6, YWHAE, ZBTB38, ZBTB41, ZFHX4, ZFYVE9, ZIM2, ZNF106, ZNF121, ZNF19, ZNF345, ZNF514, ZNF621, ZNF705A, ZYG11B
